Source: Rummagene, which extracts columns of genes from supplementary tables. Genes are given as human symbols even where the study used another organism, and not in the table's order.

Genes (2499): A2M, A4GALT, AAK1, AASS, ABCB1, ABCB9, ABCD4, ABCG1, ABCG2, ABHD17A, ABHD2, ABI1, ABI2, ABI3, ABL2, ABLIM1, ABLIM3, ABO, ABRAXAS1, ACADS, ACAP2, ACBD3, ACE, ACKR1, ACKR3, ACO2, ACSL1, ACTB, ACTG1, ACTN1, ACTN4, ACTR10, ACTR3, ACVRL1, ACYP1, ADAM15, ADAM17, ADAMTS1, ADAMTS6, ADAR, ADCY4, ADD1, ADGRA2, ADGRF5, ADGRG1, ADGRG6, ADGRL2, ADGRL4, ADH5, ADI1, ADIPOR2, ADIRF, ADM, ADM5, ADORA2A, ADRA2C, ADSS2, AEBP2, AFAP1, AFAP1L2, AFDN, AFF1, AGA, AGFG2, AGPAT1, AGTPBP1, AGTRAP, AHCTF1, AHNAK, AHNAK2, AHR, AIF1L, AIMP1, AK4, AKAP12, AKAP13, AKAP17A, AKAP9, AKIRIN2, AKR1A1, AKR1B1, AKR1C1, AKR1C2, AKR1C3, AKT3, ALAS1, ALDH1A2, ALDH2, ALKBH2, ALKBH7, ALPL, AMD1, AMIGO2, AMPD2, ANAPC16, ANGPT2, ANK1, ANKRD11, ANKRD12, ANKRD28, ANKRD29, ANKRD40, ANKS1A, ANO6, ANP32A, ANP32B, ANXA11, ANXA2, ANXA3, ANXA4, ANXA5, ANXA6, AOPEP, AP1AR, AP1S2, AP2B1, AP2M1, APBB2, APCDD1, APEX1, APLNR, APOD, APOL4, APOLD1, APP, APPL1, APRT, AQP1, ARB2A, ARF6, ARFGEF3, ARGLU1, ARHGAP1, ARHGAP18, ARHGAP23, ARHGAP24, ARHGAP29, ARHGAP4, ARHGDIB, ARHGEF2, ARHGEF3, ARHGEF35, ARHGEF5, ARID1B, ARID4B, ARID5A, ARIH1, ARL15, ARL2BP, ARL3, ARL4A, ARL4C, ARL6IP1, ARL6IP4, ARL6IP5, ARLN, ARMC1, ARMC5, ARPC2, ARPC5L, ARPP19, ARRDC2, ASAH1, ASAP1, ASL, ASPH, ASRGL1, ASS1, ASXL1, ATF4, ATF6, ATF7, ATG101, ATMIN, ATOH8, ATOSA, ATP11C, ATP13A3, ATP1A1, ATP1B3, ATP2A3, ATP5F1A, ATP5F1C, ATP5F1D, ATP5IF1, ATP5MC1, ATP5MC2, ATP5MC3, ATP5MJ, ATP5PF, ATP5PO, ATP6AP1, ATP6V0B, ATP6V0C, ATP6V0D1, ATP6V1A, ATP6V1F, ATP6V1G1, ATP8A1, ATP8A2, ATPAF1, ATXN3, AUP1, AVPR2, AZIN1, B2M, B3GNT8, B4GALT1, B4GALT5, BACE2, BAG3, BAIAP2, BAZ2A, BBLN, BCAM, BCAP29, BCAR1, BCKDHA, BCL3, BCR, BEND7, BEX3, BGN, BHLHE40, BHLHE41, BID, BIRC3, BLOC1S1, BLOC1S5, BMERB1, BMP4, BMP6, BMPR2, BMX, BNC2, BNIP3, BRD2, BRD7, BRI3, BRK1, BST2, BTBD3, BTC, BTF3, BTG1, BTG2, BTN3A2, BTNL9, BUB3, BZW1, BZW2, C11orf96, C12orf57, C14orf132, C19orf33, C1QTNF1, C1orf115, C1orf54, C20orf204, C21orf91, C2CD4B, C6orf141, C8orf33, C9orf85, CA5B, CACUL1, CADM3, CALCOCO2, CALCRL, CALD1, CALM1, CALM2, CALM3, CALML4, CALU, CAMK2D, CAMK2G, CAMKK1, CAMLG, CAMTA1, CANX, CAP2, CAPG, CAPN2, CAPS, CAPZA2, CAPZB, CARD19, CARD6, CARD8, CARHSP1, CASC3, CASKIN2, CASP3, CAST, CASTOR1, CAV1, CAV2, CAVIN2, CAVIN3, CBR3, CBX1, CBX3, CCDC112, CCDC124, CCDC186, CCDC3, CCDC50, CCDC66, CCDC68, CCDC69, CCDC71L, CCDC80, CCDC88A, CCDC88C, CCDC91, CCL14, CCL2, CCL21, CCL23, CCM2L, CCN1, CCN2, CCN3, CCND3, CCNG1, CCNG2, CCNI, CCNL1, CCNY, CCPG1, CCSER2, CCT4, CCT6A, CCT8, CD14, CD200, CD2BP2, CD302, CD34, CD40, CD44, CD46, CD52, CD58, CD63, CD74, CD79B, CD81, CD9, CD93, CDA, CDC25B, CDC27, CDC42, CDC42BPA, CDC42EP2, CDC42EP3, CDC42EP4, CDC42SE2, CDC50A, CDH13, CDH5, CDIP1, CDIPT, CDK11B, CDK14, CDK19, CDK2AP1, CDKN1A, CDKN1C, CDKN2D, CDV3, CDYL, CEBPB, CEBPD, CEBPG, CELF1, CENPX, CEP112, CEP131, CEP290, CEP57, CEP68, CEP85L, CFAP298, CFAP36, CFAP410, CFAP68, CFAP97, CFH, CFI, CFL1, CFLAR, CGNL1, CHCHD2, CHD1, CHD2, CHD3, CHD7, CHLSN, CHMP2A, CHMP2B, CHMP4A, CHMP5, CHP1, CHRM3, CHST15, CHST7, CIB1, CIMAP1B, CIRBP, CITED2, CITED4, CLCN3, CLDN10, CLDN11, CLDN5, CLEC14A, CLEC2B, CLEC3B, CLIC1, CLIC2, CLIC4, CLIC5, CLIP1, CLMN, CLPTM1L, CLTA, CLTB, CLU, CMAS, CMIP, CMPK1, CMPK2, CMTM3, CMTM6, CNDP2, CNIH1, CNN3, CNST, COA5, COA8, COBLL1, COL15A1, COL1A2, COL21A1, COL4A1, COL4A2, COL8A1, COMMD2, COMMD3, COMMD6, COMT, COPRS, COPS2, COPS9, COPZ1, COPZ2, COQ4, COQ8A, CORO1C, CORO2A, COTL1, COX17, COX4I1, COX5B, COX6A1, COX6B1, COX7A2, COX7A2L, COX7B, CP, CPD, CPE, CPLX1, CPM, CPNE2, CPT1A, CPTP, CPVL, CPXM2, CRACR2B, CREB3L2, CREM, CRHBP, CRIM1, CRIP1, CRIP2, CRISPLD1, CRTAC1, CRTAP, CRYBG3, CRYL1, CSF1, CSF2RB, CSF3, CSNK1A1, CSNK1G2, CSPP1, CSRP1, CSRP2, CST3, CSTB, CTBP2, CTCF, CTHRC1, CTNNAL1, CTNNB1, CTSC, CTSF, CTSH, CTSZ, CTTNBP2, CTTNBP2NL, CUBN, CUEDC1, CUX1, CWF19L2, CX3CL1, CXCL10, CXCL12, CXCL2, CXCL9, CXXC5, CYB561, CYB561D2, CYB5A, CYB5D2, CYB5R3, CYBA, CYBC1, CYCS, CYGB, CYP1A1, CYP1B1, CYREN, CYSLTR1, CYSTM1, CYTH1, CYTH3, CYTL1, CYYR1, DAAM1, DAB2, DAD1, DAP, DAPK3, DBNDD2, DBP, DCAF12, DCHS1, DCTN3, DCXR, DDAH2, DDB2, DDIT3, DDIT4, DDT, DDX19B, DDX24, DDX3X, DDX3Y, DDX46, DDX5, DDX50, DEDD, DEK, DELE1, DENND11, DENND3, DEPP1, DEXI, DGKI, DGLUCY, DHH, DHRS3, DHRS7, DHX36, DIPK1B, DIPK1C, DIPK2A, DIPK2B, DIS3, DIXDC1, DKK2, DKK3, DLC1, DLL1, DLL4, DNAJA1, DNAJB1, DNAJB4, DNAJC2, DNASE1L3, DNM3, DOC2B, DOCK1, DOCK11, DOCK4, DOCK6, DOCK9, DPM2, DPM3, DPP7, DPYSL2, DRAM1, DSEL, DSP, DST, DTX3L, DUSP1, DUSP11, DUSP23, DUSP5, DUSP6, DUT, DYNC1LI1, DYNLRB1, DYNLT3, DYNLT5, DYSF, EBF1, EBF3, EBPL, ECE1, ECHS1, ECSCR, EDF1, EDN1, EDNRB, EEF1A1, EEF1B2, EEF1D, EEF1E1, EEF1G, EEF2, EEF2K, EFCAB14, EFEMP1, EFNA1, EFNB2, EFR3A, EGFL7, EGFL8, EGLN1, EGLN2, EGLN3, EGR1, EGR2, EHD2, EHD4, EIF1, EIF1AX, EIF2A, EIF2AK4, EIF2B2, EIF2S2, EIF2S3, EIF3D, EIF3E, EIF3F, EIF3G, EIF3H, EIF3I, EIF3J, EIF3K, EIF3L, EIF3M, EIF4A1, EIF4A2, EIF4B, EIF4E3, EIF4EBP3, EIF4G2, EIF4H, EIF5, EIF5B, ELF1, ELK3, ELMO1, ELN, ELOB, ELOVL1, ELOVL7, EMILIN2, EMP2, EMP3, ENDOD1, ENG, ENOSF1, ENPP2, ENPP4, ENSA, ENTPD1, ENY2, EOGT, EPAS1, EPB41L2, EPB41L3, EPB41L4A, EPHA4, EPHB4, EPHX1, EPN1, EPN2, EPS15, EPS8, EPSTI1, ERAP2, ERC1, ERF, ERICH1, ERP29, ESAM, ESYT2, ETHE1, ETS2, EVL, EXOC3L2, EXOC5, EXOC6, EXOC7, EXOSC6, F11R, F2R, FABP5, FADS1, FADS3, FAF2, FAM107A, FAM110D, FAM117A, FAM124B, FAM13C, FAM167B, FAM177A1, FAM204A, FAM241A, FAM3C, FAM43A, FAM89A, FARP1, FAU, FAXDC2, FBL, FBLIM1, FBLN2, FBLN5, FBN1, FBXL7, FBXO31, FBXO34, FCGRT, FCHSD2, FCSK, FDFT1, FDPS, FEM1C, FES, FEZ2, FGD5, FGD6, FGF18, FGF2, FGFR1OP2, FGR, FHL1, FHL3, FIBP, FILIP1, FILIP1L, FKBP10, FKBP11, FKBP1A, FKBP9, FLI1, FLNB, FLNC, FLRT2, FLYWCH2, FMNL2, FMO2, FN1, FNBP1, FNBP4, FNTA, FOS, FOSB, FOXO1, FPGS, FRG1, FRMD3, FRMD4B, FRYL, FSCN1, FTL, FUCA2, FUNDC2, FURIN, FUT8, FXYD5, FXYD6, FYN, FZD4, G0S2, GAB1, GABARAPL1, GABARAPL2, GADD45B, GALNT1, GALNT15, GAPDH, GARRE1, GAS2L1, GAS6, GASK1B, GATA2, GATAD1, GBP2, GBP3, GBP4, GBP5, GCC2, GCH1, GCHFR, GCNT1, GCNT2, GDI1, GDI2, GET1, GFOD1, GFOD2, GGCT, GGT5, GID8, GIGYF2, GIMAP2, GIMAP4, GIMAP6, GIMAP8, GIPC2, GIT2, GJA1, GJA4, GJA5, GJC2, GKAP1, GLCE, GLIPR2, GLRX5, GLS, GLUL, GMFG, GMNN, GNAI2, GNAQ, GNAS, GNB1, GNB4, GNG11, GNG12, GNS, GOLGA4, GOLPH3, GPAA1, GPATCH11, GPCPD1, GPI, GPIHBP1, GPM6A, GPR108, GPR68, GPRC5B, GPRIN3, GPS2, GPX3, GRB10, GRHPR, GRN, GSDMD, GSE1, GSN, GSPT1, GSTK1, GSTO1, GSTT2B, GTF2F1, GTF3C6, GUCY1A1, GUCY1B1, GUK1, GYPC, H1-0, H1-10, H2AC6, H2AX, H3-3A, H4C3, H6PD, HABP4, HADHA, HAGH, HAPLN3, HAT1, HAX1, HBEGF, HCFC1R1, HDAC7, HDDC2, HDLBP, HECW2, HEG1, HELZ, HERC5, HERPUD1, HES1, HES4, HEXA, HEXD, HEY1, HEY2, HHEX, HIBCH, HID1, HIF1A, HIF3A, HIGD2A, HINT1, HINT2, HIP1R, HIPK3, HIRIP3, HIVEP1, HLA-A, HLA-B, HLA-C, HLA-DMA, HLA-DMB, HLA-DOA, HLA-DPA1, HLA-DPB1, HLA-DQA1, HLA-DQA2, HLA-DQB1, HLA-DRA, HLA-DRB1, HLA-DRB5, HLA-E, HLA-F, HLF, HLTF, HMCN1, HMGB3, HMGN1, HMGN2, HMGN3, HMGXB3, HMOX2, HNRNPA0, HNRNPA1, HNRNPF, HNRNPM, HNRNPU, HOOK3, HOPX, HOXB3, HOXB7, HOXD8, HPCAL1, HRCT1, HRH1, HSBP1, HSD17B11, HSD17B12, HSD3B7, HSF1, HSP90AB1, HSP90B1, HSPA12B, HSPA1A, HSPA2, HSPA5, HSPA6, HSPA8, HSPD1, HSPE1, HSPG2, HSPH1, HTATIP2, HTATSF1, HYAL1, HYAL2, ICA1, ICAM1, ICAM2, ICE1, ID2, ID3, ID4, IDH3B, IDH3G, IDS, IER2, IER3, IER5, IFI16, IFI27, IFI27L2, IFI35, IFI44, IFI44L, IFI6, IFIT1, IFIT3, IFITM1, IFITM3, IFNAR1, IFNAR2, IFNGR1, IFNGR2, IFT52, IGBP1, IGF2, IGFBP3, IGFBP4, IGFBP5, IGFBP7, IKBIP, IL13RA1, IL13RA2, IL15, IL1R1, IL32, IL33, IL6ST, ILF2, ILRUN, IMPDH1, IMPDH2, IMPG2, INF2, INHBB, INKA1, INKA2, INPP1, INPP5K, INSR, INTS15, IP6K1, IPO9, IQCE, IQCK, IQGAP1, IRF1, IRF3, IRF6, IRF7, IRF9, ISCA1, ISCU, ISG15, ISG20, ITGA1, ITGA2, ITGA3, ITGA6, ITGAE, ITGB1, ITGB1BP1, ITGB3, ITGB4, ITGB5, ITIH5, ITM2A, ITM2B, ITPKC, ITPR1, ITPR2, ITPRID2, ITPRIP, ITSN1, ITSN2, IVNS1ABP, JAG1, JAG2, JAK1, JAK3, JAZF1, JCAD, JDP2, JMJD1C, JPT1, JUND, JUP, KANK3, KAZALD1, KAZN, KCNB1, KCNJ12, KCNJ2, KCNK5, KCNN3, KCNN4, KCTD12, KCTD20, KDELR1, KDM7A, KDR, KDSR, KHDRBS3, KIAA0040, KIAA0319L, KIAA1191, KIAA1671, KIF26A, KIFC3, KL, KLF10, KLF12, KLF2, KLF4, KLF6, KLF7, KLF9, KLHL3, KNOP1, KPNA3, KPNB1, KRIT1, KRT10, KRT18, KRT19, KRT7, KRT8, KRTCAP2, KTN1, KXD1, KYNU, L3MBTL3, LAMA3, LAMA5, LAMB2, LAMC1, LAMP1, LAMP2, LAMTOR5, LAP3, LAPTM4A, LAPTM5, LARP6, LARP7, LARS1, LATS1, LAYN, LBH, LBR, LDAF1, LDB2, LDHA, LDHB, LEPR, LEPROTL1, LETMD1, LFNG, LGALS1, LGALS3, LGALS3BP, LGALS9, LHFPL6, LHX6, LIAS, LIFR, LIMA1, LIMCH1, LIMS1, LIMS2, LITAF, LMAN1, LMAN2, LMCD1, LMF2, LMNA, LNX1, LPCAT2, LPCAT4, LPP, LRATD2, LRG1, LRP10, LRP5, LRP6, LRPAP1, LRRC1, LRRC32, LRRC8A, LRRFIP1, LRRTM2, LSM1, LSM2, LSM3, LSM4, LSM5, LSM7, LSM8, LSR, LTAP1, LTBP1, LTBP4, LTBR, LTC4S, LUC7L2, LY6E, LY96, LYAR, LYL1, LYPLA1, LYRM1, LYRM2, LYST, LYVE1, LZTS2, MAGEH1, MAGI1, MAGOH, MALT1, MAN1A1, MANSC1, MAOA, MAOB, MAP1B, MAP1LC3A, MAP1LC3B, MAP2, MAP2K2, MAP3K11, MAP3K3, MAP3K8, MAP4, MAP4K3, MAP7D1, MAPK11, MAPK14, MAPK3, MAPRE2, MARCHF8, MARCKS, MARCKSL1, MARVELD1, MAST4, MATN2, MBNL1, MBNL2, MBOAT2, MCAM, MCF2L, MCFD2, MCL1, MCRIP1, MCTP1, MCUR1, MDFIC, MECOM, MED10, MED13L, MED16, MEGF6, MEOX1, MEOX2, MERTK, MET, METAP2, METRNL, METTL9, MFSD6, MGAT1, MGAT4A, MGLL, MGP, MGST3, MICOS10, MIDN, MIMS2, MINDY2, MLPH, MLXIP, MMP2, MMP28, MMRN1, MMRN2, MNAT1, MORC3, MORF4L1, MORF4L2, MOSPD2, MPDZ, MPP1, MPPED2, MPST, MPZL1, MRAP2, MRFAP1, MRPL11, MRPL17, MRPL20, MRPL33, MRPL36, MRPL45, MRPL48, MRPL54, MRPL57, MRPS10, MRPS12, MRPS17, MRPS18A, MRPS18B, MRPS18C, MRPS2, MRPS22, MRPS28, MRPS33, MRRF, MRTFB, MSANTD3, MSI2, MSN, MSX1, MT-ATP6, MT-ATP8, MT-CO1, MT-CO2, MT-CO3, MT-CYB, MT-ND1, MT-ND2, MT-ND3, MT-ND4, MT-ND4L, MT-ND5, MT1E, MT1X, MT2A, MTCH1, MTDH, MTIF3, MTR, MTURN, MTUS1, MX1, MX2, MXD4, MYADM, MYBBP1A, MYDGF, MYEF2, MYG1, MYH9, MYL12A, MYL6, MYL9, MYLIP, MYLK, MYO10, MYO1C, MYO1D, MYO5A, MYO9A, MYO9B, MYOF, MYRIP, MZT2A, MZT2B, N4BP1, N4BP2L2, NAA38, NACA, NAMPT, NANS, NAP1L1, NAPA, NAPG, NARF, NASP, NAV3, NBDY, NBEAL2, NBL1, NCBP3, NCKAP1, NCOA7, NDFIP1, NDRG2, NDUFA10, NDUFA12, NDUFA13, NDUFA6, NDUFA7, NDUFA8, NDUFAF3, NDUFB7, NDUFB8, NDUFC1, NDUFC2, NDUFS2, NDUFS3, NDUFS5, NDUFS6, NDUFV1, NEBL, NECTIN2, NELFB, NES, NET1, NEURL1B, NFATC3, NFE2L1, NFIA, NFIB, NFIC, NFIX, NFKB2, NFKBIA, NHERF2, NIBAN2, NICOL1, NKTR, NME2, NMRK1, NNMT, NOB1, NOL4L, NOLC1, NOP53, NOP56, NOS1AP, NOS3, NOSTRIN, NOTCH4, NPC2, NPDC1, NPM1, NPNT, NPR3, NPTN, NR1D1, NR2F2, NR3C1, NR4A1, NR4A2, NR5A2, NRM, NRN1, NRP1, NRP2, NRXN1, NSA2, NSG1, NSMCE1, NSUN6, NT5C, NTHL1, NTMT1, NTN4, NTRK2, NTS, NUAK1, NUCLEOLIN, NUDCD1, NUDCD2, NUDT14, NUDT4, NUFIP2, NUMA1, NUMB, NUP62, NUPR1, OARD1, OAS3, OAT, OBI1, OCIAD1, OCIAD2, ODC1, ODF2L, OGA, OLA1, OLFM1, OLFML2A, ORAI1, ORMDL2, OS9, OSBPL10, OSBPL1A, OSBPL5, OSBPL8, OSER1, OST4, OSTC, OTUD1, OTULINL, OXA1L, PABPC1, PABPC4, PALD1, PALLD, PALM2AKAP2, PALMD, PAPSS1, PARP14, PBX1, PBX2, PCBP1, PCBP2, PCDH1, PCDH17, PCDH19, PCMT1, PCMTD1, PCMTD2, PCSK5, PCTP, PDAP1, PDCD10, PDCD4, PDCD6IP, PDE2A, PDE4A, PDE4B, PDE7B, PDGFB, PDGFD, PDHB, PDIA5, PDK3, PDK4, PDLIM1, PDLIM3, PDLIM5, PDZD2, PEA15, PEAR1, PEBP1, PECAM1, PELI1, PEPD, PER1, PERP, PEX2, PFDN1, PFDN5, PFKP, PGAM1, PGAP2, PGF, PGM2L1, PGM5, PGP, PGRMC2, PHACTR4, PHB2, PHC2, PHF1, PHF3, PHLDA1, PHLDA3, PHPT1, PIAS3, PICALM, PIEZO1, PIK3C2B, PIK3C3, PIK3R3, PIM1, PIM3, PIP5K1C, PITHD1, PITPNC1, PKIG, PKM, PKN3, PKP4, PLA2G4A, PLAAT3, PLAC9, PLAT, PLCB1, PLCB4, PLCD3, PLCG2, PLCXD3, PLEC, PLEKHA7, PLEKHF1, PLEKHF2, PLEKHG2, PLEKHO2, PLIN2, PLK2, PLLP, PLPBP, PLPP1, PLPP3, PLPP5, PLS3, PLSCR1, PLSCR4, PLVAP, PLXDC2, PLXNA2, PLXNB2, PLXND1, PMAIP1, PMEPA1, PMF1, PMP22, PMVK, PNISR, PNKD, PNP, PNPLA2, PNRC1, PNRC2, PODXL, POLD4, POLN, POLR1D, POLR1F, POLR2J, POLR2J3, POLR2L, POLR2M, POMP, POSTN, PPA1, PPCS, PPFIA1, PPIA, PPIB, PPIC, PPL, PPM1F, PPM1G, PPP1CC, PPP1R13L, PPP1R14A, PPP1R14B, PPP1R18, PPP1R21, PPP2CA, PPP2R5A, PPP5C, PPT2, PRCP, PRDM16, PRDX2, PRDX4, PRDX6, PREX1, PREX2, PRICKLE2, PRKAA1, PRKAG2, PRKAR1B, PRKCH, PRKCSH, PRKD2, PRKX, PRMT1, PRMT2, PRNP, PRORP, PROS1, PROSER2, PROX1, PRPF6, PRPSAP1, PRR5, PRRC2C, PRRT1, PRSS23, PRXL2A, PRXL2B, PRXL2C, PSAP, PSIP1, PSMA1, PSMB1, PSMB4, PSMB6, PSMB8, PSMD4, PSMD8, PSORS1C1, PTBP3, PTGER4, PTGES3, PTGIS, PTGR3, PTGS2, PTK2B, PTMA, PTMS, PTP4A3, PTPN12, PTPN14, PTPRB, PTPRE, PTPRG, PTPRK, PTPRM, PTTG1IP, PURA, PWWP2B, PXDN, PXN, PYCARD, PYURF, QKI, RAB11A, RAB11B, RAB11FIP1, RAB11FIP5, RAB13, RAB14, RAB30, RAB31, RAB34, RAB3C, RAB3GAP1, RAB3IL1, RAB40B, RAB5IF, RAB8B, RABAC1, RABGAP1, RABL6, RAC1, RACK1, RAD50, RAI14, RAI2, RALB, RALGAPA2, RALGDS, RALY, RAMP2, RAMP3, RAP2A, RAPGEF1, RAPGEF2, RAPGEF3, RAPGEF4, RAPGEF5, RARA, RARS1, RASA2, RASA4, RASAL2, RASGRF2, RB1, RB1CC1, RBBP5, RBM22, RBM25, RBM3, RBM38, RBM39, RBM4, RBM48, RBM8A, RBMS1, RBMS2, RBMS3, RBMX, RBP7, RC3H1, RCAN1, RCN1, RCOR1, RDX, RECQL, REEP1, REEP3, REEP5, RER1, RERE, REV3L, RFK, RFLNB, RFTN1, RGCC, RGS10, RGS16, RGS3, RHEB, RHOA, RHOB, RHOC, RHOG, RHOJ, RHOQ, RHOU, RICTOR, RIF1, RILPL2, RNASE1, RNASEH1, RNASEH2C, RNASEK, RND1, RNF115, RNF125, RNF144B, RNF181, RNF19A, RNF2, RNF213, RNF5, ROBO4, ROCK1, RPA3, RPAP3, RPGR, RPL10, RPL10A, RPL11, RPL12, RPL13, RPL13A, RPL14, RPL15, RPL17, RPL18, RPL18A, RPL19, RPL21, RPL22, RPL22L1, RPL23, RPL23A, RPL24, RPL26, RPL27, RPL27A, RPL28, RPL29, RPL3, RPL30, RPL31, RPL32, RPL34, RPL35, RPL35A, RPL36, RPL36A, RPL36AL, RPL37, RPL37A, RPL38, RPL39, RPL4, RPL41, RPL5, RPL6, RPL7, RPL7A, RPL8, RPL9, RPLP0, RPLP1, RPLP2, RPN1, RPS10, RPS11, RPS12, RPS13, RPS14, RPS15, RPS15A, RPS16, RPS17, RPS18, RPS19, RPS19BP1, RPS2, RPS20, RPS21, RPS23, RPS24, RPS25, RPS26, RPS27, RPS27A, RPS27L, RPS28, RPS29, RPS3, RPS3A, RPS4X, RPS4Y1, RPS5, RPS6, RPS6KA3, RPS6KA5, RPS7, RPS8, RPS9, RPSA, RRAS, RRBP1, RRP15, RSAD2, RSL1D1, RSL24D1, RSRC2, RSRP1, RSU1, RTF2, RTL8C, RTN4, RTRAF, RUNX1T1, RUSC1, RYBP, RYR3, S100A10, S100A11, S100A13, S100A16, S100A4, S1PR1, SAMD12, SAMD9, SAMM50, SASH1, SAT1, SAT2, SAV1, SCAMP3, SCARA3, SCARB1, SCARF1, SCCPDH, SCD5, SCIN, SCN1B, SDC3, SDCBP, SDR16C5, SEC11A, SEC11C, SEC31A, SEC61A1, SEC61B, SEC61G, SECTM1, SELE, SELENOH, SELENOK, SELENOM, SELENOP, SELENOS, SELENOW, SELP, SEMA3G, SEMA6A, SEMA6B, SEMA7A, SENP7, SEPTIN10, SEPTIN2, SEPTIN6, SEPTIN7, SERBP1, SERINC1, SERP1, SERPINB1, SERPINB6, SERPINE1, SERPINE2, SERPING1, SERPINH1, SERPINI1, SERTAD1, SERTAD2, SERTAD4, SESN3, SETBP1, SETD2, SETD3, SETX, SF1, SF3B2, SF3B5, SFPQ, SFR1, SGCB, SGIP1, SGK1, SH2B3, SH3BGRL2, SH3BGRL3, SH3BP5, SH3D19, SH3GLB1, SH3GLB2, SH3RF3, SHC1, SHE, SHISA5, SHOC2, SHROOM1, SHROOM4, SIK2, SIN3A, SINHCAF, SIPA1L2, SKIL, SKP1, SLAIN2, SLC12A2, SLC16A14, SLC1A5, SLC22A23, SLC25A24, SLC25A25, SLC25A3, SLC25A37, SLC25A5, SLC25A6, SLC29A1, SLC2A1, SLC2A3, SLC30A1, SLC38A1, SLC38A2, SLC39A1, SLC39A3, SLC3A2, SLC40A1, SLC41A3, SLC48A1, SLC50A1, SLCO2A1, SLCO2B1, SLCO4A1, SLIRP, SLK, SLPI, SMAD1, SMAD2, SMAD5, SMAD6, SMAD7, SMAD9, SMAGP, SMAP1, SMARCA2, SMARCA4, SMC6, SMDT1, SMIM10, SMIM26, SMS, SNAI1, SNAPIN, SNCA, SNCG, SNF8, SNRK, SNRNP200, SNRPB, SNRPD2, SNRPE, SNRPF, SNTB2, SNU13, SNX3, SNX4, SNX5, SOCS3, SOCS6, SOD2, SON, SORBS2, SORT1, SOS1, SOWAHC, SOX13, SOX17, SOX18, SOX4, SOX5, SP100, SP110, SP3, SPARC, SPARCL1, SPATS2L, SPCS3, SPECC1, SPHK1, SPINT2, SPNS2, SPRY1, SPRY2, SPSB1, SPTAN1, SPTLC2, SQSTM1, SRGAP2, SRGAP2B, SRGAP2C, SRGN, SRM, SRP14, SRP54, SRP72, SRP9, SRRM1, SRSF2, SRSF3, SRSF5, SRSF7, SSBP3, SSBP4, SSR4, SSTR1, SSU72, SSUH2, SSX2IP, ST13, ST6GAL1, ST6GALNAC6, STAB1, STARD3, STARD3NL, STARD9, STAT1, STAT2, STC1, STING1, STK10, STK17A, STK38L, STMN1, STOM, STOX2, STRN, STX12, STX3, STX4, STXBP1, STXBP6, SUB1, SUCLG2, SULF1, SULF2, SUMF2, SUMO2, SUMO3, SUPT4H1, SURF1, SV2A, SVIL, SVIP, SWAP70, SYCE1L, SYF2, SYNE2, SYNGR2, SYNJ2, SYNPO, SYPL1, SYT1, SYT11, SYT15, TACC1, TACR1, TACSTD2, TAF10, TAF15, TAF1D, TAF7, TAGLN, TAGLN2, TAMALIN, TANC1, TAPBP, TATDN1, TAX1BP1, TAX1BP3, TBC1D1, TBC1D15, TBC1D4, TBC1D9, TBCB, TBX1, TBX3, TCEA3, TCEAL8, TCF3, TCF7L1, TCF7L2, TCIM, TCP1, TEAD4, TECR, TEK, TES, TESC, TEX264, TFF3, TFPI, TGFB1, TGFBR2, TGFBR3, TGM2, TGOLN2, THAP5, THBD, THBS1, THBS3, THRA, THSD4, THSD7A, THYN1, TIAM1, TIMM10, TIMM10B, TIMM13, TIMM8B, TIMM9, TIMP1, TIMP3, TINF2, TIPE1, TJP1, TJP2, TKT, TLE1, TLE5, TLL1, TLN2, TLNRD1, TM4SF1, TM4SF18, TM6SF1, TM9SF1, TM9SF3, TMBIM4, TMBIM6, TMCC1, TMCC3, TMCO1, TMEM100, TMEM101, TMEM107, TMEM109, TMEM120A, TMEM123, TMEM126B, TMEM147, TMEM14C, TMEM160, TMEM165, TMEM178A, TMEM18, TMEM184B, TMEM185A, TMEM204, TMEM209, TMEM245, TMEM255B, TMEM256, TMEM47, TMEM50A, TMEM50B, TMEM59, TMEM70, TMEM91, TMEM9B, TMOD1, TMOD3, TMSB10, TMSB4X, TMT1A, TNFAIP1, TNFAIP3, TNFRSF10D, TNFRSF19, TNFRSF1A, TNFRSF1B, TNFRSF6B, TNFSF10, TNFSF12, TNIP1, TNK2, TNRC6B, TNRC6C, TNS1, TNS2, TNXB, TOMM20, TOMM5, TOMM6, TOMM7, TOP1, TOX, TOX2, TP53I11, TPBG, TPCN1, TPD52, TPD52L1, TPM1, TPM2, TPM3, TPM4, TPRKB, TPST2, TPT1, TRA2A, TRAK1, TRAM2, TRAPPC10, TRAPPC5, TRAPPC6A, TRIB1, TRIM2, TRIM24, TRIM33, TRIM7, TRIOBP, TRIP6, TRIQK, TRIR, TSC1, TSC22D1, TSC22D3, TSHZ1, TSHZ2, TSLIG1, TSPAN12, TSPAN14, TSPAN18, TSPAN2, TSPAN3, TSPAN4, TSPAN6, TSPAN7, TSPO, TSPYL2, TSPYL5, TSSC4, TSTD2, TTC3, TUBA1A, TUBA1B, TUBA4A, TUBB, TUBB2A, TUSC3, TWF2, TXN, TXNDC15, TXNDC17, TXNDC5, TXNL4A, TYMP, U2SURP, UBA52, UBE2D3, UBE2E3, UBE2G2, UBE2J1, UBE2L3, UBE2M, UBE2R2, UBE2V1, UBE2W, UBL5, UBL7, UBLCP1, UBN1, UBTD1, UBTF, UBXN1, UCK2, UFD1, UFL1, UFSP2, UGCG, UGP2, UHRF2, ULK1, UNC5B, UNG, UPF3A, UPP1, UQCC2, UQCC5, UQCRB, UQCRC2, UQCRH, UQCRQ, USHBP1, USP18, USP22, USP3, USP36, USP5, USP54, UTRN, UVRAG, UXT, VAMP3, VAMP5, VCAM1, VCAN, VEGFC, VEZF1, VIM, VMP1, VOPP1, VPS26A, VPS28, VPS37B, VPS51, VPS53, VPS72, VSIR, VWA1, VWF, WDR74, WLS, WNK1, WNT4, WSB1, WWC3, WWP1, WWTR1, XAF1, XG, XIAP, XRCC5, XRN2, XRRA1, YAP1, YBX1, YBX3, YIF1A, YIF1B, YIPF4, YPEL1, YPEL2, YWHAH, ZBED11, ZBED5, ZBTB20, ZBTB7A, ZBTB8A, ZC3H12A, ZC3HAV1, ZCRB1, ZDHHC17, ZDHHC20, ZEB2, ZFAND1, ZFAND5, ZFP36L1, ZFP36L2, ZMIZ1, ZNF106, ZNF267, ZNF385D, ZNF428, ZNF462, ZNF467, ZNF503, ZNF518A, ZNF521, ZNF524, ZNF581, ZNF608, ZNF622, ZNF664, ZNF704, ZNF706, ZNF787, ZNF827, ZNF853, ZNFX1, ZNG1A, ZNHIT1, ZRANB2, ZRSR2, ZSCAN18, ZYX
Column: elife-78517-fig1-data5.xlsx-Artery-Symbol
Caption: significantly higher in arteries and downregulated in veins (Figure 1G, Figure 1—figure supplement 5, **Figure 1—source data 5**)  Spreadsheet detailing the results of the differential gene expression analysis conducted between human dermal BEC subtypes

Paper: PMC9348850 (part 1 of 3)
